Paper: PMC12460838 (part 3 of 6)
Source: Rummagene, which extracts columns of genes from supplementary tables. Genes are given as human symbols even where the study used another organism, and not in the table's order.

Column: 41467_2025_62419_MOESM15_ESM.xlsx-Supplementary_Data_13-Unnamed_2
Genes (1808): A4GALT, A4GNT, AAGAB, AAK1, AAMDC, ABCA10, ABCA5, ABCA6, ABCA9, ABCB9, ABCG5, ABCG8, ABHD10, ABHD15, ABHD17C, ABHD2, ABI2, ABI3, ACAA1, ACAD10, ACAP1, ACAT2, ACBD4, ACOT1, ACOT2, ACOX1, ACP2, ACSL6, ACSM6, ACSS2, ACTR10, ACTR1A, ACVR2A, ACVR2B, ACYP1, ADAM15, ADAMTS13, ADAMTS7, ADAMTSL2, ADAMTSL4, ADK, ADORA1, ADORA2A, AGAP5, AGBL2, AGBL4, AGO2, AGPAT4, AHCY, AIDA, AKAP6, AKIRIN2, AKT3, ALDH1A2, ALDH2, ALKBH5, ALS2CL, AMBRA1, AMIGO1, AMIGO3, AMPD2, AMT, ANGPTL4, ANGPTL6, ANGPTL7, ANKDD1B, ANKRD10, ANKRD13B, ANKRD44, ANKRD55, ANKS1A, ANO2, ANXA11, ANXA4, ANXA7, ANXA9, AOC3, AOPEP, AP1M2, AP3M1, AP4B1, AP5B1, APEH, APH1A, APOA1, APOA5, APOB, APOBEC3A, APOC1, APOC2, APOC4, APOE, AQP11, AREL1, ARFGAP2, ARHGAP1, ARHGAP10, ARHGAP15, ARHGAP24, ARHGAP26, ARHGAP27, ARHGAP42, ARHGAP9, ARHGEF12, ARHGEF2, ARHGEF26, ARHGEF7, ARID1A, ARID4A, ARIH2, ARL13B, ARL17A, ARL17B, ARL3, ARL6IP4, ARLN, ARMC8, ARMH3, ARMH4, ARMS2, ARNT, ARNT2, ARSG, ARVCF, AS3MT, ASAH1, ASH1L, ASIC3, ASIP, ASXL2, ASZ1, ATAD2, ATG13, ATG4D, ATIC, ATOH8, ATP1B1, ATP2B1, ATP5F1B, ATP5MC1, ATP5MK, ATP6V0A1, ATP6V0A2, ATPAF2, ATRIP, ATXN1, ATXN2, ATXN3, ATXN7L2, AXL, B3GNT3, B3GNT8, B4GALNT2, B9D2, BAG2, BAG3, BAG5, BAZ2A, BBS4, BCAM, BCAP29, BCAR1, BCAS2, BCAS3, BCKDHA, BCKDK, BCL2L15, BCL3, BCL7C, BDH2, BECN1, BEND6, BEST3, BFSP1, BGLAP, BLMH, BLTP3A, BLZF1, BMAL1, BMP1, BMPR2, BNIP1, BNIPL, BOLA1, BOLL, BORCS7, BRAP, BRD8, BRICD5, BROX, BSN, BSND, BTBD16, BTN3A2, BUD13, C12orf43, C19orf38, C1QTNF4, C1R, C1S, C1orf122, C1orf185, C1orf54, C1orf74, C20orf173, C2CD4D, C2orf68, C2orf69, C3orf22, C3orf62, C4BPA, C4BPB, C5, C5orf47, C6orf163, CA14, CABIN1, CACFD1, CACNA2D2, CALCOCO2, CALHM1, CALHM2, CALHM3, CALU, CAMK1D, CAMK2D, CAMK2G, CAMKK2, CAMKV, CAMSAP2, CAND2, CAPG, CARD8, CARF, CARM1, CARMIL1, CASC3, CASQ2, CAST, CASTOR1, CASZ1, CATSPER2, CATSPERB, CAV1, CAV2, CAVIN1, CBLC, CBR4, CBX5, CCDC12, CCDC141, CCDC157, CCDC158, CCDC181, CCDC188, CCDC62, CCDC71, CCDC71L, CCDC85C, CCDC92, CCDC97, CCM2, CCNL1, CCR10, CCRL2, CCT2, CD28, CD93, CDC123, CDC14B, CDC23, CDC25C, CDC27, CDC42, CDC42SE1, CDH13, CDHR4, CDK2AP1, CDK3, CDK6, CDKN1A, CDKN2A, CDKN2B, CDKN2C, CDKN2D, CEL, CELA3B, CELF1, CELF3, CELSR2, CELSR3, CEMIP, CENPE, CENPQ, CENPW, CEP250, CEP295NL, CEP68, CEP70, CEP85L, CERS2, CERT1, CETP, CFAP119, CFAP161, CFAP206, CFAP43, CFAP58, CFAP70, CFDP1, CFL2, CFTR, CGA, CGN, CHCHD1, CHD3, CHMP3, CHMP4B, CHRM4, CHRNA3, CHRNA5, CHRNB1, CHRNB2, CHRNB4, CHST13, CHST6, CIART, CISD2, CKAP5, CKB, CKM, CKMT1A, CKS1B, CLK2, CLNS1A, CLP1, CLSTN3, CLUH, CMIP, CMTM5, CNBD2, CNNM2, CNRIP1, CNTNAP1, CNTRL, CNTROB, COASY, COG5, COL17A1, COL4A1, COL4A2, COL7A1, COMT, COMTD1, COPS3, COPS4, COPZ1, COPZ2, COQ10B, CORO6, CPAMD8, CPEB4, CPLX4, CPNE1, CPNE5, CPS1, CPSF7, CREB3L1, CREB5, CREBRF, CRHR1, CRIM1, CRK, CRLF1, CRLF3, CRTC1, CSE1L, CSF3, CSTPP1, CTAGE1, CTDSPL, CTF1, CTNNA1, CTNNA3, CTPS1, CTRB1, CTRB2, CTSA, CTSB, CTSH, CTSK, CTSS, CTSW, CTTNBP2, CUEDC2, CUL4A, CUL7, CUX2, CUZD1, CXCL12, CYB561D2, CYB5D1, CYB5R3, CYP17A1, CYP20A1, CYP27C1, CYP2A6, CYP2C8, CYP46A1, CYP4V2, CYTH1, DAB2IP, DAG1, DAGLB, DALRD3, DAP3, DCAF4, DCAKD, DCBLD1, DCHS2, DCLRE1B, DCPS, DCST1, DCST2, DDB2, DDX31, DDX56, DDX59, DEK, DEMA1, DENND5A, DENR, DGKB, DGKZ, DHFR2, DHODH, DHX30, DHX36, DHX38, DHX58, DLEC1, DLST, DMAC2, DMPK, DMRTA2, DMTN, DMWD, DNAH10, DNAH2, DNAJC1, DNAJC12, DNAJC9, DNM2, DNTTIP1, DOCK3, DOCK5, DOCK6, DOCK9, DOK2, DPAGT1, DPCD, DPF3, DPH1, DPM3, DPT, DPY19L1, DRAP1, DRC3, DRG2, DST, DSTN, DUS4L, DUSP13B, DUSP29, DYDC2, DYNLRB1, E4F1, ECD, ECM1, EDEM2, EDNRA, EFCAB13, EFCAB5, EFEMP1, EFEMP2, EFHD1, EFNA1, EFNA3, EFNA4, EFNA5, EGR1, EHBP1L1, EIF2B2, EIF2S2, EIF5, EIF6, ELAPOR1, ELL, ELOVL3, ELP3, EML1, EML2, ENPEP, ENSA, ENTREP3, EPB41L1, EPHA10, EPHA3, EPS15, EPS8L1, ERAP1, ERAP2, ERBB2, ERBB4, ERCC2, ERCC3, ERGIC3, ERI1, ERICH4, ERP29, ESR2, ESYT3, ETF1, EXOSC10, EXOSC5, F10, F11, F2, F2RL3, F5, F7, FAAP20, FABP2, FADS1, FADS2, FADS3, FAF1, FAH, FAIM, FAM117B, FAM133B, FAM13B, FAM149A, FAM149B1, FAM177B, FAM180B, FAM184A, FAM20A, FAM220A, FAM43A, FAM47E, FAM53C, FAM89B, FANCC, FASTKD4, FAT1, FBF1, FBLN5, FBN2, FBRSL1, FBXL15, FBXL19, FBXL20, FBXL22, FBXO32, FBXO46, FCF1, FCHO1, FDFT1, FDPS, FDX1, FDX2, FEN1, FER, FES, FEZ2, FGA, FGB, FGD5, FGD6, FGF11, FGF17, FGF21, FGF5, FGG, FGL1, FHL3, FHL5, FIBP, FIGN, FIP1L1, FIRRM, FKBP10, FKBP5, FKBP7, FLAD1, FLNC, FLT1, FMO3, FN1, FNBP4, FNDC3B, FOLH1, FOXA3, FOXC1, FOXF2, FOXO6, FOXP2, FOXQ1, FOXRED1, FRMD4B, FRMD5, FRS2, FTCDNL1, FTO, FURIN, FUS, FUT1, FUT2, FXR2, G6PC1, GABPB2, GALK1, GALNT4, GANAB, GATA6, GATAD1, GATC, GBA1, GBF1, GBGT1, GCNT4, GDF5, GDPGP1, GEM, GFI1B, GFOD1, GFRA3, GGCX, GGT5, GGT7, GID4, GIGYF2, GIP, GIPR, GIT1, GJA1, GJA8, GJB7, GLMP, GLYATL3, GMCL1, GMDS, GMPPB, GNAI3, GNAT2, GNB4, GNGT2, GNMT, GOLM2, GOLPH3L, GON4L, GOPC, GORAB, GOSR1, GOSR2, GP6, GPHRB, GPN3, GPR149, GPR155, GPR17, GPR22, GPR63, GPR84, GPX1, GRB2, GRB7, GRK5, GSDMA, GSDMB, GSS, GSTM1, GSTM3, GSTM4, GSTM5, GSTO1, GSTO2, GTF2IRD2, GTF2IRD2B, GUCY1A1, GUCY1B1, GUCY2D, GYPC, H1-6, H2AC6, H2AX, H2BC4, H3-3B, H4C3, HABP4, HAND2, HAPLN3, HARBI1, HAUS8, HBP1, HCAR1, HCN3, HCN4, HDAC9, HDGFL1, HEATR4, HECTD4, HERC1, HERC4, HERPUD1, HFE, HHAT, HHIPL1, HHIPL2, HIC1, HIP1, HIP1R, HK1, HMBS, HMGCR, HMGN2, HNF1A, HNRNPA0, HNRNPA1, HNRNPM, HNRNPUL1, HORMAD1, HOXB2, HOXB3, HOXC4, HP, HPR, HPS6, HR, HSD17B1, HSD17B6, HSD3B7, HSF2, HSF5, HSPA4, HSPD1, HSPE1, HSPG2, HTRA1, HVCN1, HYAL1, HYAL3, HYKK, HYOU1, ICA1L, IFI27L2, IGF1R, IGF2BP1, IGF2R, IHO1, IKZF3, IL16, IL20RB, IL25, IL6R, ILF3, ILRUN, IMMT, IMPDH2, INA, INCENP, INKA1, INPP5B, INTS10, INTS4, IP6K1, IP6K2, IPO9, IREB2, IRF1, IRF6, IRS1, ISOC1, ITCH, ITGA1, ITGAX, ITGB3, ITGB5, ITIH3, ITIH4, IWS1, IZUMO1, JAZF1, JCAD, JMJD1C, KALRN, KANK2, KANSL1, KAT2A, KAT5, KAT8, KBTBD4, KCND3, KCNE2, KCNH2, KCNH4, KCNIP2, KCNJ13, KCNJ5, KCNK5, KCNK7, KCNN2, KCNN3, KDELR2, KDF1, KDM1B, KDM3A, KDM3B, KDM6B, KEAP1, KIAA0040, KIAA0586, KIAA1586, KIAA2012, KIF14, KIF20A, KIF3C, KIFAP3, KIRREL3, KL, KLC1, KLC4, KLHDC10, KLHDC8B, KLHL26, KLHL3, KLHL38, KLKB1, KMT5A, KNG1, KPNA2, KPNB1, KRI1, KRIT1, LAMB2, LCMT2, LDAH, LDLR, LENEP, LGI3, LHX3, LIMS2, LIN54, LINGO4, LIPA, LIPC, LLGL1, LMAN1, LMOD1, LNPEP, LNX1, LOX, LOXL4, LPA, LPIN3, LPL, LRAT, LRIG1, LRMDA, LRP4, LRRC10, LRRC37A, LRRC37A2, LRRC3C, LRRC55, LTAP1, LTBP2, LYSMD1, LYZ, MAD1L1, MAD2L1, MADD, MAGI3, MAIP1, MAMSTR, MAN1A2, MAN2A2, MANBA, MANEAL, MAP1A, MAP1LC3A, MAP1S, MAP3K11, MAP3K2, MAP3K4, MAP3K6, MAPDA, MAPK13, MAPKAPK5, MAPT, MARCHF2, MARK3, MARK4, MARS2, MAS1, MASP2, MAT2A, MBD5, MCF2L, MCL1, MDFIC, MDK, MED22, MED24, MED9, MEIOSIN, METTL16, METTL18, MEX3C, MFGE8, MFN1, MGAT3, MIA3, MIEF2, MIEN1, MINDY1, MKRN2, MKRN2OS, MLH3, MLLT10, MLLT11, MLST8, MLX, MMP13, MMP24, MMP3, MMUT, MOB4, MON1A, MORF4L1, MORN1, MORN3, MPDU1, MPHOSPH9, MPO, MPV17L, MRAS, MROH7, MROH9, MRPL18, MRPL35, MRPL38, MRPL9, MRPS16, MRPS25, MRPS6, MSL1, MSL2, MSRB1, MSS51, MST1, MST1R, MSTO1, MTAP, MTCH2, MTF1, MTHFD1, MTMR11, MTMR4, MTOR, MTRFR, MTUS1, MUC1, MUC13, MXD1, MYBPC3, MYBPHL, MYD88, MYH11, MYH6, MYH7, MYH7B, MYL2, MYMK, MYO15A, MYO18B, MYO1F, MYO7B, MYO9B, MYOC, MYOCD, MYOG, MYOT, MYOZ1, MYOZ2, MYPN, MYRF, MYRFL, N4BP2L1, N4BP2L2, NAA25, NAA38, NAA80, NACA, NAGLU, NAT2, NAV1, NAV2, NBEAL1, NCF1, NCK1, NCKIPSD, NCOA6, NDST2, NDUFA12, NDUFAF3, NDUFB10, NDUFS3, NEBL, NECTIN2, NEK9, NEMP1, NEO1, NEURL1, NEURL2, NFE2, NFKB2, NFS1, NGEF, NGF, NHERF4, NICN1, NKPD1, NKX2-5, NLRP2, NME5, NME7, NME9, NOA1, NOC3L, NOL7, NOLC1, NOP58, NOS3, NPC1, NPEPPS, NPM2, NPM3, NPR3, NR1H3, NR2C1, NR2F6, NR3C1, NR3C2, NRBF2, NSF, NSG2, NSRP1, NSUN3, NT5C2, NT5DC2, NT5DC3, NTAQ1, NTMT2, NTN5, NUCKS1, NUDC, NUDT13, NUDT5, NUMB, NUP160, NUS1, NXT1, OASL, OAZ3, OBP2B, ODAD3, OGA, OGFOD2, OLFML3, OPN1SW, OR10AG1, OR2W3, OR4A15, OR4A16, OR4A47, OR4B1, OR4C11, OR4C15, OR4C3, OR4C5, OR4C6, OR4P4, OR4S1, OR4S2, OR4X1, OR4X2, OR5AK2, OR5AP2, OR5AR1, OR5AS1, OR5D14, OR5D16, OR5D18, OR5F1, OR5I1, OR5J2, OR5L2, OR5M1, OR5M10, OR5M11, OR5M3, OR5M8, OR5M9, OR5T1, OR5T2, OR5T3, OR5W2, OR8H1, OR8H2, OR8H3, OR8I2, OR8J1, OR8J3, OR8K1, OR8K5, OR8U1, OR9G1, OR9G4, ORAI3, ORC3, ORC4, ORMDL3, OSBPL9, OSGIN1, OSM, OSR1, OVOL1, OXSR1, P2RX3, P2RX4, P4HA1, P4HA2, P4HTM, PACSIN3, PAFAH1B1, PALLD, PAPLN, PAQR6, PBXIP1, PCCB, PCGF6, PCID2, PCIF1, PCM1, PCNX3, PCSK9, PCYOX1, PDCD11, PDE5A, PDGFD, PDIA3, PDLIM4, PDS5B, PEMT, PEX26, PEX6, PFKFB4, PGA5, PGAP3, PGF, PGP, PHACTR1, PHB1, PHETA1, PHF19, PHF20, PHLDB2, PHOSPHO1, PHTF1, PHYHIP, PID1, PIGU, PIGV, PIK3CB, PITPNM2, PITX2, PITX3, PJVK, PKD2L2, PKIB, PKLR, PKP2, PLAC8, PLAU, PLCE1, PLCG1, PLCG2, PLCL1, PLCXD2, PLEK, PLEKHA1, PLEKHA3, PLEKHG1, PLEKHG3, PLEKHH3, PLEKHM1, PLG, PLGLB1, PLN, PLPP3, PLRG1, PLTP, PM20D1, PMF1, PMFBP1, PMVK, PNLDC1, PNMT, PNPLA3, POC1B, POC5, POFUT4, POLK, POLR1A, POLR2A, POLR2B, POP5, PPFIA4, PPIP5K1, PPM1E, PPP1R1B, PPP1R36, PPP1R37, PPP2R3A, PPP2R3C, PPP2R5D, PPP3CB, PPP3R1, PPP4R4, PRAM1, PRDM16, PREX1, PRIM1, PRKAR1A, PRKAR2A, PRKAR2B, PRKCE, PRKCSH, PRKCZ, PRKRA, PROC, PROCR, PRORP, PROS1, PROX2, PROZ, PRPF3, PRRX1, PRSS53, PRUNE1, PSD, PSEN1, PSMA3, PSMA4, PSMA5, PSMC3, PSMC3IP, PSMD4, PSRC1, PTCD3, PTGES3, PTGR2, PTH1R, PTK2, PTK7, PTPMT1, PTPN11, PTPN22, PTPRJ, PTPRR, PUS10, PYGO2, PYROXD2, QARS1, QPCTL, QRICH1, QSOX2, QTRT1, R3HCC1L, R3HDM2, RAB11B, RAB1A, RAB23, RAB29, RAB3IL1, RAB3IP, RAB44, RAB5C, RAC1, RAD51C, RAI1, RALGDS, RALY, RAPH1, RAPSN, RARS2, RASGEF1B, RASIP1, RASSF1, RAX, RBM12, RBM20, RBM25, RBM39, RBM5, RBM6, RBMS2, RDH13, RDX, REEP1, REEP2, REEP3, REEP4, RELA, REST, RETREG3, RETSAT, REX1BD, REXO4, RFLNA, RFT1, RFTN2, RFX5, RGL3, RHOA, RIIAD1, RILPL2, RIOK3, RIT1, RMC1, RMND5A, RNASEH2C, RNF103, RNF11, RNF123, RNF144B, RNF151, RNF181, RNF215, RNF26, RNF40, RNF43, ROMO1, RORC, RPH3A, RPL3L, RPL6, RPL7A, RPRD2, RPRML, RPS2, RPS6KL1, RRBP1, RSBN1, RSF1, RSPH6A, RTN4RL1, S1PR5, SACK1A, SACK1C, SAMD8, SAMM50, SANBR, SAP130, SARS1, SAT2, SATB2, SAYSD1, SBF2, SBNO1, SCAMP3, SCAND1, SCAP, SCARA5, SCARB1, SCGN, SCMH1, SCN10A, SCN5A, SCNM1, SCUBE1, SCUBE2, SCYL3, SEC24C, SEC24D, SEC31A, SEC61A2, SELE, SELENBP1, SELENOI, SELL, SELP, SEMA3F, SEMA4A, SEMA5A, SEMA6C, SENP3, SEPTIN4, SERHL2, SERINC1, SERPINA1, SERPINA10, SERPINH1, SERTAD4, SETD1A, SETD2, SETDB1, SF3A3, SF3B1, SF3B2, SF3B4, SFMBT1, SFN, SFTPB, SFTPC, SFXN2, SGSM2, SH2B3, SH3PXD2A, SH3RF1, SHBG, SHC1, SHISA4, SHROOM3, SIDT2, SIN3B, SIPA1, SIRAL1, SIRT1, SIX5, SKA2, SKAP1, SKI, SKIDA1, SLA2, SLC17A1, SLC17A2, SLC17A3, SLC19A2, SLC1A4, SLC20A2, SLC22A1, SLC22A17, SLC22A2, SLC22A3, SLC22A4, SLC22A5, SLC25A26, SLC25A44, SLC26A4, SLC26A6, SLC27A6, SLC2A12, SLC2A6, SLC35A1, SLC35D2, SLC35D4, SLC35F1, SLC35G2, SLC35G6, SLC37A4, SLC39A13, SLC41A1, SLC44A2, SLC45A3, SLC50A1, SLC5A3, SLC68A1, SLC6A4, SLC71A2, SLC9B1, SLC9B2, SLFNL1, SLIT3, SLK, SMAD3, SMAD7, SMARCA4, SMG5, SMG6, SMIM19, SMIM8, SMUG1, SNCAIP, SNF8, SNORC, SNRNP27, SNRNP35, SNRPC, SNRPD2, SNX21, SNX27, SNX32, SOD2, SORT1, SOX15, SP9, SPAG4, SPATA25, SPATS2L, SPC24, SPECC1L, SPG11, SPI1, SPOCK1, SPPL2C, SPPL3, SPSB2, SPTSSA, SREBF1, SRFBP1, SRM, SRR, SSH2, SSPN, SSR3, SSRP1, SSTR4, ST3GAL4, STAB2, STAC2, STAG1, STARD3, STAT3, STBD1, STH, STKLD1, STN1, STRC, STX19, STX1B, STX4, STXBP5, SUFU, SULT2B1, SUPT4H1, SURF1, SURF2, SURF4, SURF6, SUSD2, SV2A, SWAP70, SYK, SYMPK, SYN3, SYNE2, SYNGR1, SYNPO2L, SYPL2, SYT11, SYT14, TAB1, TACC2, TACR2, TAF1A, TAF5, TAGLN, TAGLN3, TANGO2, TARS2, TAS2R20, TBC1D12, TBC1D32, TBC1D7, TBKBP1, TBL3, TBPL1, TBX20, TBX5, TC2N, TCAP, TCF21, TCTA, TDRD10, TDRD15, TDRKH, TEAD3, TEN1, TENT5B, TENT5C, TES, TEX14, TEX2, TFEC, TGFB1, TGFB2, THAP5, THAP9, THBD, THBS3, THOC5, THRB, TIMCC, TIMM17A, TIMM29, TIMM9, TIMP2, TIMP3, TIPARP, TIPE2, TLCD5, TLR2, TLR3, TMED1, TMED10, TMED4, TMEM106B, TMEM116, TMEM150A, TMEM170A, TMEM176A, TMEM183A, TMEM258, TMEM40, TMEM41B, TMEM59, TMEM59L, TMEM79, TMEM88, TMEM91, TMEM9B, TMIE, TMOD4, TMX2, TNFSF12, TNFSF13, TNKS, TNN, TNS1, TOM1L2, TOMM20L, TOMM40, TOP1, TP53BP1, TP53I13, TP53INP2, TPBG, TPMT, TRAF1, TRAF3IP3, TRAFD1, TRAIP, TRARG1, TREX1, TRIM22, TRIM36, TRIM37, TRIM38, TRIM47, TRIM48, TRIM49B, TRIM5, TRIM51, TRIM58, TRIM64C, TRIM65, TRIM73, TRIM8, TRIP4, TRMT61A, TRNP1, TRPC4AP, TSC2, TSEN2, TSPAN14, TSPAN15, TSPOAP1, TSR1, TTC39A, TTLL12, TTLL6, TTN, TUBA8, TUBG1, TUBG2, TUBGCP4, TUFT1, TULP1, TVP23B, TWIST1, TXNDC12, TXNL4B, TXNRD3, TYW5, UBA52, UBA7, UBAP2L, UBE2D3, UBE2Z, UBIAD1, UFL1, UGGT1, UMPS, UNC119B, UNC13D, UNK, UPB1, UQCC1, UROC1, USP19, USP24, USP3, USP34, USP36, USP39, USP4, USP48, USP53, USP54, UST, UTP11, VAMP5, VAMP8, VANGL1, VCL, VDAC2, VEGFA, VEPH1, VEZT, VKORC1, VPS11, VPS37B, VPS45, VPS72, VWF, WBP1L, WBP2, WDR12, WDR5, WDR59, WDR6, WFDC10B, WFDC3, WIPF1, WIPI1, WNT2, WNT3, WNT8A, WNT9B, WT1, WTAP, XCL1, XCL2, XPO1, XPO7, XXYLT1, YEATS4, YIPF2, YLPM1, YRDC, YWHAE, YY1AP1, ZBTB4, ZBTB7B, ZBTB7C, ZC2HC1C, ZC3HC1, ZCCHC10, ZCCHC14, ZDHHC18, ZEB2, ZFHX3, ZFP1, ZFPM1, ZFPM2, ZFYVE1, ZHX3, ZNF239, ZNF292, ZNF322, ZNF335, ZNF367, ZNF408, ZNF410, ZNF414, ZNF451, ZNF469, ZNF474, ZNF589, ZNF598, ZNF629, ZNF639, ZNF646, ZNF652, ZNF653, ZNF664, ZNF668, ZNF768, ZNF827, ZNF831, ZNRD2, ZPBP2, ZPR1, ZSWIM8, ZXDC

Column: 41467_2025_62419_MOESM15_ESM.xlsx-Supplementary_Data_13-Unnamed_9
Genes (1809): A4GALT, A4GNT, AAGAB, AAK1, AAMDC, ABCA10, ABCA5, ABCA6, ABCA9, ABCB9, ABCG5, ABCG8, ABHD10, ABHD15, ABHD17C, ABHD2, ABI2, ABI3, ACAA1, ACAD10, ACAP1, ACAT2, ACBD4, ACOT1, ACOT2, ACOX1, ACP2, ACSL6, ACSM6, ACSS2, ACTR10, ACTR1A, ACVR2A, ACVR2B, ACYP1, ADAM15, ADAMTS13, ADAMTS7, ADAMTSL2, ADAMTSL4, ADK, ADORA1, ADORA2A, AGAP5, AGBL2, AGBL4, AGO2, AGPAT4, AHCY, AIDA, AKAP6, AKIRIN2, AKT3, ALDH1A2, ALDH2, ALKBH5, ALS2CL, AMBRA1, AMIGO1, AMIGO3, AMPD2, AMT, ANGPTL4, ANGPTL6, ANGPTL7, ANKDD1B, ANKRD10, ANKRD13B, ANKRD44, ANKRD55, ANKS1A, ANO2, ANXA11, ANXA4, ANXA7, ANXA9, AOC3, AOPEP, AP1M2, AP3M1, AP4B1, AP5B1, APEH, APH1A, APOA1, APOA5, APOB, APOBEC3A, APOC1, APOC2, APOC4, APOE, AQP11, AREL1, ARFGAP2, ARHGAP1, ARHGAP10, ARHGAP15, ARHGAP24, ARHGAP26, ARHGAP27, ARHGAP42, ARHGAP9, ARHGEF12, ARHGEF2, ARHGEF26, ARHGEF7, ARID1A, ARID4A, ARIH2, ARL13B, ARL17A, ARL17B, ARL3, ARL6IP4, ARLN, ARMC8, ARMH3, ARMH4, ARMS2, ARNT, ARNT2, ARSG, ARVCF, AS3MT, ASAH1, ASH1L, ASIC3, ASIP, ASXL2, ASZ1, ATAD2, ATG13, ATG4D, ATIC, ATOH8, ATP1B1, ATP2B1, ATP5F1B, ATP5MC1, ATP5MK, ATP6V0A1, ATP6V0A2, ATPAF2, ATRIP, ATXN1, ATXN2, ATXN3, ATXN7L2, AXL, B3GNT3, B3GNT8, B4GALNT2, B9D2, BAG2, BAG3, BAG5, BAZ2A, BBS4, BCAM, BCAP29, BCAR1, BCAS2, BCAS3, BCKDHA, BCKDK, BCL2L15, BCL3, BCL7C, BDH2, BECN1, BEND6, BEST3, BFSP1, BGLAP, BLMH, BLTP3A, BLZF1, BMAL1, BMP1, BMPR2, BNIP1, BNIPL, BOLA1, BOLL, BORCS7, BRAP, BRD8, BRICD5, BROX, BSN, BSND, BTBD16, BTN3A2, BUD13, C12orf43, C19orf38, C1QTNF4, C1R, C1S, C1orf122, C1orf185, C1orf54, C1orf74, C20orf173, C2CD4D, C2orf68, C2orf69, C3orf22, C3orf62, C4BPA, C4BPB, C5, C5orf47, C6orf163, CA14, CABIN1, CACFD1, CACNA2D2, CALCOCO2, CALHM1, CALHM2, CALHM3, CALU, CAMK1D, CAMK2D, CAMK2G, CAMKK2, CAMKV, CAMSAP2, CAND2, CAPG, CARD8, CARF, CARM1, CARMIL1, CASC3, CASQ2, CAST, CASTOR1, CASZ1, CATSPER2, CATSPERB, CAV1, CAV2, CAVIN1, CBLC, CBR4, CBX5, CCDC12, CCDC141, CCDC157, CCDC158, CCDC181, CCDC188, CCDC62, CCDC71, CCDC71L, CCDC85C, CCDC92, CCDC97, CCM2, CCNL1, CCR10, CCRL2, CCT2, CD28, CD93, CDC123, CDC14B, CDC23, CDC25C, CDC27, CDC42, CDC42SE1, CDH13, CDHR4, CDK2AP1, CDK3, CDK6, CDKN1A, CDKN2A, CDKN2B, CDKN2C, CDKN2D, CEL, CELA3B, CELF1, CELF3, CELSR2, CELSR3, CEMIP, CENPE, CENPQ, CENPW, CEP250, CEP295NL, CEP68, CEP70, CEP85L, CERS2, CERT1, CETP, CFAP119, CFAP161, CFAP206, CFAP43, CFAP58, CFAP70, CFDP1, CFL2, CFTR, CGA, CGN, CHCHD1, CHD3, CHMP3, CHMP4B, CHRM4, CHRNA3, CHRNA5, CHRNB1, CHRNB2, CHRNB4, CHST13, CHST6, CIART, CISD2, CKAP5, CKB, CKM, CKMT1A, CKS1B, CLK2, CLNS1A, CLP1, CLSTN3, CLUH, CMIP, CMTM5, CNBD2, CNNM2, CNRIP1, CNTNAP1, CNTRL, CNTROB, COASY, COG5, COL17A1, COL4A1, COL4A2, COL7A1, COMT, COMTD1, COPS3, COPS4, COPZ1, COPZ2, COQ10B, CORO6, CPAMD8, CPEB4, CPLX4, CPNE1, CPNE5, CPS1, CPSF7, CREB3L1, CREB5, CREBRF, CRHR1, CRIM1, CRK, CRLF1, CRLF3, CRTC1, CSE1L, CSF3, CSTPP1, CTAGE1, CTDSPL, CTF1, CTNNA1, CTNNA3, CTPS1, CTRB1, CTRB2, CTSA, CTSB, CTSH, CTSK, CTSS, CTSW, CTTNBP2, CUEDC2, CUL4A, CUL7, CUX2, CUZD1, CXCL12, CYB561D2, CYB5D1, CYB5R3, CYP17A1, CYP20A1, CYP27C1, CYP2A6, CYP2C8, CYP46A1, CYP4V2, CYTH1, DAB2IP, DAG1, DAGLB, DALRD3, DAP3, DCAF4, DCAKD, DCBLD1, DCHS2, DCLRE1B, DCPS, DCST1, DCST2, DDB2, DDX31, DDX56, DDX59, DEK, DEMA1, DENND5A, DENR, DGKB, DGKZ, DHFR2, DHODH, DHX30, DHX36, DHX38, DHX58, DLEC1, DLST, DMAC2, DMPK, DMRTA2, DMTN, DMWD, DNAH10, DNAH2, DNAJC1, DNAJC12, DNAJC9, DNM2, DNTTIP1, DOCK3, DOCK5, DOCK6, DOCK9, DOK2, DPAGT1, DPCD, DPF3, DPH1, DPM3, DPT, DPY19L1, DRAP1, DRC3, DRG2, DST, DSTN, DUS4L, DUSP13B, DUSP29, DYDC2, DYNLRB1, E4F1, ECD, ECM1, EDEM2, EDNRA, EFCAB13, EFCAB5, EFEMP1, EFEMP2, EFHD1, EFNA1, EFNA3, EFNA4, EFNA5, EGR1, EHBP1L1, EIF2B2, EIF2S2, EIF5, EIF6, ELAPOR1, ELL, ELOVL3, ELP3, EML1, EML2, ENPEP, ENSA, ENTREP3, EPB41L1, EPHA10, EPHA3, EPS15, EPS8L1, ERAP1, ERAP2, ERBB2, ERBB4, ERCC2, ERCC3, ERGIC3, ERI1, ERICH4, ERP29, ESR2, ESYT3, ETF1, EXOSC10, EXOSC5, F10, F11, F2, F2RL3, F5, F7, FAAP20, FABP2, FADS1, FADS2, FADS3, FAF1, FAH, FAIM, FAM117B, FAM133B, FAM13B, FAM149A, FAM149B1, FAM177B, FAM180B, FAM184A, FAM20A, FAM220A, FAM43A, FAM47E, FAM53C, FAM89B, FANCC, FASTKD4, FAT1, FBF1, FBLN5, FBN2, FBRSL1, FBXL15, FBXL19, FBXL20, FBXL22, FBXO32, FBXO46, FCF1, FCHO1, FDFT1, FDPS, FDX1, FDX2, FEN1, FER, FES, FEZ2, FGA, FGB, FGD5, FGD6, FGF11, FGF17, FGF21, FGF5, FGG, FGL1, FHL3, FHL5, FIBP, FIGN, FIP1L1, FIRRM, FKBP10, FKBP5, FKBP7, FLAD1, FLNC, FLT1, FMO3, FN1, FNBP4, FNDC3A, FNDC3B, FOLH1, FOXA3, FOXC1, FOXF2, FOXO6, FOXP2, FOXQ1, FOXRED1, FRMD4B, FRMD5, FRS2, FTCDNL1, FTO, FURIN, FUS, FUT1, FUT2, FXR2, G6PC1, GABPB2, GALK1, GALNT4, GANAB, GATA6, GATAD1, GATC, GBA1, GBF1, GBGT1, GCNT4, GDF5, GDPGP1, GEM, GFI1B, GFOD1, GFRA3, GGCX, GGT5, GGT7, GID4, GIGYF2, GIP, GIPR, GIT1, GJA1, GJA8, GJB7, GLMP, GLYATL3, GMCL1, GMDS, GMPPB, GNAI3, GNAT2, GNB4, GNGT2, GNMT, GOLM2, GOLPH3L, GON4L, GOPC, GORAB, GOSR1, GOSR2, GP6, GPHRB, GPN3, GPR149, GPR155, GPR17, GPR22, GPR63, GPR84, GPX1, GRB2, GRB7, GRK5, GSDMA, GSDMB, GSS, GSTM1, GSTM3, GSTM4, GSTM5, GSTO1, GSTO2, GTF2IRD2, GTF2IRD2B, GUCY1A1, GUCY1B1, GUCY2D, GYPC, H1-6, H2AC6, H2AX, H2BC4, H3-3B, H4C3, HABP4, HAND2, HAPLN3, HARBI1, HAUS8, HBP1, HCAR1, HCN3, HCN4, HDAC9, HDGFL1, HEATR4, HECTD4, HERC1, HERC4, HERPUD1, HFE, HHAT, HHIPL1, HHIPL2, HIC1, HIP1, HIP1R, HK1, HMBS, HMGCR, HMGN2, HNF1A, HNRNPA0, HNRNPA1, HNRNPM, HNRNPUL1, HORMAD1, HOXB2, HOXB3, HOXC4, HP, HPR, HPS6, HR, HSD17B1, HSD17B6, HSD3B7, HSF2, HSF5, HSPA4, HSPD1, HSPE1, HSPG2, HTRA1, HVCN1, HYAL1, HYAL3, HYKK, HYOU1, ICA1L, IFI27L2, IGF1R, IGF2BP1, IGF2R, IHO1, IKZF3, IL16, IL20RB, IL25, IL6R, ILF3, ILRUN, IMMT, IMPDH2, INA, INCENP, INKA1, INPP5B, INTS10, INTS4, IP6K1, IP6K2, IPO9, IREB2, IRF1, IRF6, IRS1, ISOC1, ITCH, ITGA1, ITGAX, ITGB3, ITGB5, ITIH3, ITIH4, IWS1, IZUMO1, JAZF1, JCAD, JMJD1C, KALRN, KANK2, KANSL1, KAT2A, KAT5, KAT8, KBTBD4, KCND3, KCNE2, KCNH2, KCNH4, KCNIP2, KCNJ13, KCNJ5, KCNK5, KCNK7, KCNN2, KCNN3, KDELR2, KDF1, KDM1B, KDM3A, KDM3B, KDM6B, KEAP1, KIAA0040, KIAA0586, KIAA1586, KIAA2012, KIF14, KIF20A, KIF3C, KIFAP3, KIRREL3, KL, KLC1, KLC4, KLHDC10, KLHDC8B, KLHL26, KLHL3, KLHL38, KLKB1, KMT5A, KNG1, KPNA2, KPNB1, KRI1, KRIT1, LAMB2, LCMT2, LDAH, LDLR, LENEP, LGI3, LHX3, LIMS2, LIN54, LINGO4, LIPA, LIPC, LLGL1, LMAN1, LMOD1, LNPEP, LNX1, LOX, LOXL4, LPA, LPIN3, LPL, LRAT, LRIG1, LRMDA, LRP4, LRRC10, LRRC37A, LRRC37A2, LRRC3C, LRRC55, LTAP1, LTBP2, LYSMD1, LYZ, MAD1L1, MAD2L1, MADD, MAGI3, MAIP1, MAMSTR, MAN1A2, MAN2A2, MANBA, MANEAL, MAP1A, MAP1LC3A, MAP1S, MAP3K11, MAP3K2, MAP3K4, MAP3K6, MAPDA, MAPK13, MAPKAPK5, MAPT, MARCHF2, MARK3, MARK4, MARS2, MAS1, MASP2, MAT2A, MBD5, MCF2L, MCL1, MDFIC, MDK, MED22, MED24, MED9, MEIOSIN, METTL16, METTL18, MEX3C, MFGE8, MFN1, MGAT3, MIA3, MIEF2, MIEN1, MINDY1, MKRN2, MKRN2OS, MLH3, MLLT10, MLLT11, MLST8, MLX, MMP13, MMP24, MMP3, MMUT, MOB4, MON1A, MORF4L1, MORN1, MORN3, MPDU1, MPHOSPH9, MPO, MPV17L, MRAS, MROH7, MROH9, MRPL18, MRPL35, MRPL38, MRPL9, MRPS16, MRPS25, MRPS6, MSL1, MSL2, MSRB1, MSS51, MST1, MST1R, MSTO1, MTAP, MTCH2, MTF1, MTHFD1, MTMR11, MTMR4, MTOR, MTRFR, MTUS1, MUC1, MUC13, MXD1, MYBPC3, MYBPHL, MYD88, MYH11, MYH6, MYH7, MYH7B, MYL2, MYMK, MYO15A, MYO18B, MYO1F, MYO7B, MYO9B, MYOC, MYOCD, MYOG, MYOT, MYOZ1, MYOZ2, MYPN, MYRF, MYRFL, N4BP2L1, N4BP2L2, NAA25, NAA38, NAA80, NACA, NAGLU, NAT2, NAV1, NAV2, NBEAL1, NCF1, NCK1, NCKIPSD, NCOA6, NDST2, NDUFA12, NDUFAF3, NDUFB10, NDUFS3, NEBL, NECTIN2, NEK9, NEMP1, NEO1, NEURL1, NEURL2, NFE2, NFKB2, NFS1, NGEF, NGF, NHERF4, NICN1, NKPD1, NKX2-5, NLRP2, NME5, NME7, NME9, NOA1, NOC3L, NOL7, NOLC1, NOP58, NOS3, NPC1, NPEPPS, NPM2, NPM3, NPR3, NR1H3, NR2C1, NR2F6, NR3C1, NR3C2, NRBF2, NSF, NSG2, NSRP1, NSUN3, NT5C2, NT5DC2, NT5DC3, NTAQ1, NTMT2, NTN5, NUCKS1, NUDC, NUDT13, NUDT5, NUMB, NUP160, NUS1, NXT1, OASL, OAZ3, OBP2B, ODAD3, OGA, OGFOD2, OLFML3, OPN1SW, OR10AG1, OR2W3, OR4A15, OR4A16, OR4A47, OR4B1, OR4C11, OR4C15, OR4C3, OR4C5, OR4C6, OR4P4, OR4S1, OR4S2, OR4X1, OR4X2, OR5AK2, OR5AP2, OR5AR1, OR5AS1, OR5D14, OR5D16, OR5D18, OR5F1, OR5I1, OR5J2, OR5L2, OR5M1, OR5M10, OR5M11, OR5M3, OR5M8, OR5M9, OR5T1, OR5T2, OR5T3, OR5W2, OR8H1, OR8H2, OR8H3, OR8I2, OR8J1, OR8J3, OR8K1, OR8K5, OR8U1, OR9G1, OR9G4, ORAI3, ORC3, ORC4, ORMDL3, OSBPL9, OSGIN1, OSM, OSR1, OVOL1, OXSR1, P2RX3, P2RX4, P4HA1, P4HA2, P4HTM, PACSIN3, PAFAH1B1, PALLD, PAPLN, PAQR6, PBXIP1, PCCB, PCGF6, PCID2, PCIF1, PCM1, PCNX3, PCSK9, PCYOX1, PDCD11, PDE5A, PDGFD, PDIA3, PDLIM4, PDS5B, PEMT, PEX26, PEX6, PFKFB4, PGA5, PGAP3, PGF, PGP, PHACTR1, PHB1, PHETA1, PHF19, PHF20, PHLDB2, PHOSPHO1, PHTF1, PHYHIP, PID1, PIGU, PIGV, PIK3CB, PITPNM2, PITX2, PITX3, PJVK, PKD2L2, PKIB, PKLR, PKP2, PLAC8, PLAU, PLCE1, PLCG1, PLCG2, PLCL1, PLCXD2, PLEK, PLEKHA1, PLEKHA3, PLEKHG1, PLEKHG3, PLEKHH3, PLEKHM1, PLG, PLGLB1, PLN, PLPP3, PLRG1, PLTP, PM20D1, PMF1, PMFBP1, PMVK, PNLDC1, PNMT, PNPLA3, POC1B, POC5, POFUT4, POLK, POLR1A, POLR2A, POLR2B, POP5, PPFIA4, PPIP5K1, PPM1E, PPP1R1B, PPP1R36, PPP1R37, PPP2R3A, PPP2R3C, PPP2R5D, PPP3CB, PPP3R1, PPP4R4, PRAM1, PRDM16, PREX1, PRIM1, PRKAR1A, PRKAR2A, PRKAR2B, PRKCE, PRKCSH, PRKCZ, PRKRA, PROC, PROCR, PRORP, PROS1, PROX2, PROZ, PRPF3, PRRX1, PRSS53, PRUNE1, PSD, PSEN1, PSMA3, PSMA4, PSMA5, PSMC3, PSMC3IP, PSMD4, PSRC1, PTCD3, PTGES3, PTGR2, PTH1R, PTK2, PTK7, PTPMT1, PTPN11, PTPN22, PTPRJ, PTPRR, PUS10, PYGO2, PYROXD2, QARS1, QPCTL, QRICH1, QSOX2, QTRT1, R3HCC1L, R3HDM2, RAB11B, RAB1A, RAB23, RAB29, RAB3IL1, RAB3IP, RAB44, RAB5C, RAC1, RAD51C, RAI1, RALGDS, RALY, RAPH1, RAPSN, RARS2, RASGEF1B, RASIP1, RASSF1, RAX, RBM12, RBM20, RBM25, RBM39, RBM5, RBM6, RBMS2, RDH13, RDX, REEP1, REEP2, REEP3, REEP4, RELA, REST, RETREG3, RETSAT, REX1BD, REXO4, RFLNA, RFT1, RFTN2, RFX5, RGL3, RHOA, RIIAD1, RILPL2, RIOK3, RIT1, RMC1, RMND5A, RNASEH2C, RNF103, RNF11, RNF123, RNF144B, RNF151, RNF181, RNF215, RNF26, RNF40, RNF43, ROMO1, RORC, RPH3A, RPL3L, RPL6, RPL7A, RPRD2, RPRML, RPS2, RPS6KL1, RRBP1, RSBN1, RSF1, RSPH6A, RTN4RL1, S1PR5, SACK1A, SACK1C, SAMD8, SAMM50, SANBR, SAP130, SARS1, SAT2, SATB2, SAYSD1, SBF2, SBNO1, SCAMP3, SCAND1, SCAP, SCARA5, SCARB1, SCGN, SCMH1, SCN10A, SCN5A, SCNM1, SCUBE1, SCUBE2, SCYL3, SEC24C, SEC24D, SEC31A, SEC61A2, SELE, SELENBP1, SELENOI, SELL, SELP, SEMA3F, SEMA4A, SEMA5A, SEMA6C, SENP3, SEPTIN4, SERHL2, SERINC1, SERPINA1, SERPINA10, SERPINH1, SERTAD4, SETD1A, SETD2, SETDB1, SF3A3, SF3B1, SF3B2, SF3B4, SFMBT1, SFN, SFTPB, SFTPC, SFXN2, SGSM2, SH2B3, SH3PXD2A, SH3RF1, SHBG, SHC1, SHISA4, SHROOM3, SIDT2, SIN3B, SIPA1, SIRAL1, SIRT1, SIX5, SKA2, SKAP1, SKI, SKIDA1, SLA2, SLC17A1, SLC17A2, SLC17A3, SLC19A2, SLC1A4, SLC20A2, SLC22A1, SLC22A17, SLC22A2, SLC22A3, SLC22A4, SLC22A5, SLC25A26, SLC25A44, SLC26A4, SLC26A6, SLC27A6, SLC2A12, SLC2A6, SLC35A1, SLC35D2, SLC35D4, SLC35F1, SLC35G2, SLC35G6, SLC37A4, SLC39A13, SLC41A1, SLC44A2, SLC45A3, SLC50A1, SLC5A3, SLC68A1, SLC6A4, SLC71A2, SLC9B1, SLC9B2, SLFNL1, SLIT3, SLK, SMAD3, SMAD7, SMARCA4, SMG5, SMG6, SMIM19, SMIM8, SMUG1, SNCAIP, SNF8, SNORC, SNRNP27, SNRNP35, SNRPC, SNRPD2, SNX21, SNX27, SNX32, SOD2, SORT1, SOX15, SP9, SPAG4, SPATA25, SPATS2L, SPC24, SPECC1L, SPG11, SPI1, SPOCK1, SPPL2C, SPPL3, SPSB2, SPTSSA, SREBF1, SRFBP1, SRM, SRR, SSH2, SSPN, SSR3, SSRP1, SSTR4, ST3GAL4, STAB2, STAC2, STAG1, STARD3, STAT3, STBD1, STH, STKLD1, STN1, STRC, STX19, STX1B, STX4, STXBP5, SUFU, SULT2B1, SUPT4H1, SURF1, SURF2, SURF4, SURF6, SUSD2, SV2A, SWAP70, SYK, SYMPK, SYN3, SYNE2, SYNGR1, SYNPO2L, SYPL2, SYT11, SYT14, TAB1, TACC2, TACR2, TAF1A, TAF5, TAGLN, TAGLN3, TANGO2, TARS2, TAS2R20, TBC1D12, TBC1D32, TBC1D7, TBKBP1, TBL3, TBPL1, TBX20, TBX5, TC2N, TCAP, TCF21, TCTA, TDRD10, TDRD15, TDRKH, TEAD3, TEN1, TENT5B, TENT5C, TES, TEX14, TEX2, TFEC, TGFB1, TGFB2, THAP5, THAP9, THBD, THBS3, THOC5, THRB, TIMCC, TIMM17A, TIMM29, TIMM9, TIMP2, TIMP3, TIPARP, TIPE2, TLCD5, TLR2, TLR3, TMED1, TMED10, TMED4, TMEM106B, TMEM116, TMEM150A, TMEM170A, TMEM176A, TMEM183A, TMEM258, TMEM40, TMEM41B, TMEM59, TMEM59L, TMEM79, TMEM88, TMEM91, TMEM9B, TMIE, TMOD4, TMX2, TNFSF12, TNFSF13, TNKS, TNN, TNS1, TOM1L2, TOMM20L, TOMM40, TOP1, TP53BP1, TP53I13, TP53INP2, TPBG, TPMT, TRAF1, TRAF3IP3, TRAFD1, TRAIP, TRARG1, TREX1, TRIM22, TRIM36, TRIM37, TRIM38, TRIM47, TRIM48, TRIM49B, TRIM5, TRIM51, TRIM58, TRIM64C, TRIM65, TRIM73, TRIM8, TRIP4, TRMT61A, TRNP1, TRPC4AP, TSC2, TSEN2, TSPAN14, TSPAN15, TSPOAP1, TSR1, TTC39A, TTLL12, TTLL6, TTN, TUBA8, TUBG1, TUBG2, TUBGCP4, TUFT1, TULP1, TVP23B, TWIST1, TXNDC12, TXNL4B, TXNRD3, TYW5, UBA52, UBA7, UBAP2L, UBE2D3, UBE2Z, UBIAD1, UFL1, UGGT1, UMPS, UNC119B, UNC13D, UNK, UPB1, UQCC1, UROC1, USP19, USP24, USP3, USP34, USP36, USP39, USP4, USP48, USP53, USP54, UST, UTP11, VAMP5, VAMP8, VANGL1, VCL, VDAC2, VEGFA, VEPH1, VEZT, VKORC1, VPS11, VPS37B, VPS45, VPS72, VWF, WBP1L, WBP2, WDR12, WDR5, WDR59, WDR6, WFDC10B, WFDC3, WIPF1, WIPI1, WNT2, WNT3, WNT8A, WNT9B, WT1, WTAP, XCL1, XCL2, XPO1, XPO7, XXYLT1, YEATS4, YIPF2, YLPM1, YRDC, YWHAE, YY1AP1, ZBTB4, ZBTB7B, ZBTB7C, ZC2HC1C, ZC3HC1, ZCCHC10, ZCCHC14, ZDHHC18, ZEB2, ZFHX3, ZFP1, ZFPM1, ZFPM2, ZFYVE1, ZHX3, ZNF239, ZNF292, ZNF322, ZNF335, ZNF367, ZNF408, ZNF410, ZNF414, ZNF451, ZNF469, ZNF474, ZNF589, ZNF598, ZNF629, ZNF639, ZNF646, ZNF652, ZNF653, ZNF664, ZNF668, ZNF768, ZNF827, ZNF831, ZNRD2, ZPBP2, ZPR1, ZSWIM8, ZXDC
